Paper: PMC11757262 (part 4 of 5)
Source: Rummagene, which extracts columns of genes from supplementary tables. Genes are given as human symbols even where the study used another organism, and not in the table's order.

Column: Table4.xlsx-E-D_diff-id
Genes (753): A2M ABAT ACOT7 ACOX1 ACOXL ACP6 ACSL5 ACSM3 ACTA2 ACTG2 ADH1B ADORA2B AEBP1 AGR2 AIM2 AKR1C2 AKR1C3 ALDH1L1 ALDH3B2 ALDH5A1 ALOX5 AMIGO2 ANLN ANXA10 ANXA3 AOC3 AP1M2 APOBEC3G APOD APOL4 AQP1 AQP3 ARHGAP11A ARHGAP23 ARHGEF4 ARL14 ASPM ASPN ATAD2 ATF7IP2 ATP1A4 ATP8B1 AURKA AURKB B3GNT3 B4GALNT1 BAMBI BATF BCAS1 BCAT2 BHMT BIRC5 BLNK BMP3 BMPR1B BNC1 BNIP3 BTBD16 BTG2 BUB1 BUB1B C19orf33 C1orf116 C3 C6orf141 C7 C9orf40 CA2 CA9 CAB39L CAMK2N1 CAPN5 CAPNS2 CAPS CARD11 CASQ1 CBLC CBX2 CCL11 CCL19 CCL20 CCL21 CCNA1 CCNA2 CCNB1 CCNB2 CCNE2 CCR7 CD109 CD24 CD274 CDA CDC20 CDC25A CDC25B CDC25C CDC42EP5 CDC7 CDCA2 CDCA3 CDCA4 CDCA5 CDCA7 CDCA7L CDCA8 CDH1 CDH11 CDH26 CDK5R1 CDK5RAP2 CDK6 CDKAL1 CDKN2A CDKN3 CDT1 CEACAM1 CEACAM6 CEBPA CENPA CENPE CENPF CENPI CEP55 CFD CGN CHAC2 CHAF1B CHEK1 CHML CILP CKAP2L CKS1B CKS2 CLCA4 CLDN23 CLDN4 CLDN7 CLIC3 CLIC6 CMYA5 CNGA1 CNN1 CNTNAP2 COCH COL10A1 COL11A1 COL14A1 COL17A1 COL1A2 COL3A1 COL8A1 COMP COPS3 COX7A1 CPA3 CPA4 CPXM2 CRABP2 CRB3 CRH CRISP3 CROT CRTAC1 CST1 CST6 CTNNAL1 CTSE CTSH CTSK CXADR CXCL14 CXCL5 CYB5A CYP1A1 CYP24A1 CYP26B1 CYP2J2 CYP3A5 CYP4B1 CYP4F12 CYP4F8 DAPK1 DCBLD2 DCN DEGS1 DEGS2 DEK DENND2D DEPDC1 DEPDC1B DEPDC7 DES DGAT2 DHRS2 DIAPH3 DNMT1 DPT DSC2 DSC3 DSG1 DSG3 DTL DTX4 DUSP7 E2F2 E2F7 ECT2 EEF1A2 EHF ELF3 ELF5 ELN ELOVL4 EMILIN1 EMX2 ENO1 ENTPD3 EPB41L1 EPHB6 EPN3 EPS8L1 ERBB2 ERBB3 ERN2 EVPL EVX1 EXO1 EZH2 F12 F3 F5 FA2H FABP4 FABP6 FAM3B FAM3D FANCE FBLN1 FBN2 FBP1 FBXO5 FCRLB FEN1 FGD1 FGD3 FGFBP1 FGFR3 FJX1 FKBP5 FLRT3 FMNL2 FNDC1 FOSL1 FOXA1 FOXD1 FOXF1 FOXM1 FOXQ1 FRY FRZB FSCN1 FUCA1 FUT3 FXYD3 FXYD4 GABBR2 GAL GALNT12 GATA2 GATA3 GATM GBP6 GDF15 GDPD3 GGH GGT6 GINS2 GJB4 GNA14 GNB4 GNG4 GOLT1A GPD1L GPR15LG GPR160 GPRC5A GPRC5C GPX2 GRB7 GREM1 GRHL1 GRHL3 GSTM1 GSTM2 HAND2 HAS3 HEPH HERC5 HIPK2 HMGA2 HMGB2 HMGCS2 HMMR HNMT HOXA13 HOXD11 HOXD13 HPSE HS3ST6 HSD17B14 HSD17B2 HSPA4L HSPB6 HSPB8 HYCC1 ICA1 ID1 IDH1 IFI16 IFI27 IGF2BP2 IGFBP3 IGFL1 IKZF2 IL1R1 IL1RN IL20RA IL20RB ILDR1 IMPA2 INA INPP4B IQGAP3 IRAK2 IRX3 ISLR ISYNA1 ITGBL1 ITLN1 IVL KATNAL1 KCNG1 KCNJ15 KCNN4 KIF11 KIF14 KIF15 KIF18A KIF20A KIF23 KIF2C KIF4A KIFC1 KLF13 KLHDC7A KLK10 KLK11 KLK13 KLK5 KLK6 KLK7 KLK8 KPNA2 KRT1 KRT13 KRT14 KRT16 KRT18 KRT19 KRT20 KRT23 KRT5 KRT6B KRT7 KRT75 KRT8 L1CAM LAMA3 LAMC2 LCE3D LDHA LDLRAD3 LGALS4 LIPH LMNB1 LMNB2 LMOD1 LRFN4 LRG1 LRP8 LRRC15 LUM LXN MAD2L1 MAD2L2 MAL MAL2 MAN1C1 MANSC1 MAOA MAP2 MCM10 MCM2 MCM4 MCM6 MCOLN3 ME1 MELK MFAP3L MFAP4 MGP MKI67 MLPH MMP12 MMP2 MMP28 MMRN2 MND1 MRGPRF MSH6 MSMB MSN MSX2 MT1E MT1F MT1G MT1M MT1X MT2A MTHFD2 MUC20 MYBL2 MYC MYH11 MYH14 MYL9 MYLIP MYO10 MYO1B NCAPD2 NCAPG NDC80 NDN NDRG2 NEFL NEIL3 NEK2 NETO2 NMT2 NMU NPAS2 NPTXR NTN4 NUDT11 NUF2 NUP155 NUP188 NUP62CL NUSAP1 NXPH4 ODC1 OIP5 OLFML1 OSBPL6 OSMR OSR1 OVOL1 OXCT1 PADI3 PAICS PAQR4 PBK PCDH1 PCOLCE2 PCP4 PCP4L1 PCSK9 PDE10A PDE9A PDGFRA PDLIM3 PFKP PGBD1 PGCKA1 PGM5 PHF19 PI3 PIGR PIK3C2B PITX1 PKIA PKMYT1 PKP1 PLA2G2A PLA2G2F PLCD1 PLCE1 PLEKHA6 PLEKHF1 PLEKHG6 PLK1 PLK4 PLN PLOD2 PLS1 PMAIP1 PODN POF1B POLD1 POLD2 POLE2 POPDC3 PPARG PPAT PPFIBP2 PPL PPM1H PPP1R14C PPP1R14D PPP1R3C PPP2R2C PRAME PRC1 PRELP PROM2 PRR11 PRR15 PRSS2 PRSS21 PRSS22 PRTFDC1 PSCA PSIP1 PSRC1 PTCHD1 PTGDS PTGIS PTHLH PTK6 PTN PTPRM PTPRR PTPRZ1 PTTG1 PVALB QPCT RAB15 RAB25 RACGAP1 RAD51AP1 RAD54L RAPGEFL1 RARRES1 RARRES2 RBPMS REEP6 RFC4 RGS16 RGS20 RGS5 RHBG RHCG RHOU RNF128 RPS4Y1 RRM1 RRM2 S100A4 S100A6 S100A7 S100A8 S100P SACK1D SACS SBSN SCCPDH SCIN SCNN1B SCNN1G SCT SCUBE2 SDC1 SELE SELL SELP SEMA5A SEMA6A SERINC2 SERPINB13 SERPINB2 SERPINB3 SERPINB4 SERPINB7 SERPINF1 SFRP2 SFRP4 SGK2 SH2D5 SH3BGRL2 SH3GL3 SH3YL1 SHCBP1 SHROOM1 SIDT1 SLC14A1 SLC16A1 SLC16A5 SLC1A4 SLC1A6 SLC27A2 SLC29A3 SLC2A10 SLC30A2 SLC37A1 SLC38A5 SLC44A3 SLC44A4 SLC6A15 SLC7A1 SLC7A11 SLC7A5 SLC9A2 SLCO1B3 SLIT3 SLITRK6 SMC2 SMC4 SMOC2 SNCG SORL1 SOX9 SP6 SPAG4 SPAG5 SPARCL1 SPC25 SPINK1 SPINT1 SPINT2 SPMIP8 SPON1 SPRR1B SPRR2G SPRR3 SRD5A1 SRMS SRPX2 SSH3 ST3GAL4 ST3GAL5 ST6GALNAC1 STARD4 STC2 STEAP2 STIL STX2 SULF1 SULT2A1 SUV39H1 SYNPO2 SYT8 SYTL1 SYTL2 SYTL5 TAC3 TACC3 TACSTD2 TAF4B TAGLN TBX2 TBX3 TCF21 TEAD4 TESC TFF1 TGFBR3 TGM1 TH THBS2 TINAGL1 TJP3 TK1 TLE2 TM7SF2 TMC4 TMC7 TMEM119 TMEM125 TMEM139 TMEM38B TMEM40 TMEM45B TMEM47 TMEM97 TMPRSS2 TMPRSS4 TMT1A TNC TNFAIP2 TNFRSF21 TNFSF15 TNNC1 TNNI2 TNNT1 TOB1 TOP2A TPSB2 TPX2 TRAK1 TRIM31 TRIP13 TROAP TSPAN1 TSPAN12 TSPAN6 TSPAN8 TTK TUBA1B TUBB2B TUBB6 TXNIP TXNRD1 TYMS UBE2C UBE2E2 UCHL1 UCP2 UGT8 UHRF1 UPK1A UPK1B UPK2 UPK3A USP1 USP13 VGLL1 VGLL3 VILL VIPR1 VSIG2 VSNL1 VTCN1 WASF1 WDHD1 WDR76 WFDC1 WFDC2 WNT2 YPEL3 ZIC2 ZNF486 ZNF552 ZNF626

Column: Table4.xlsx-F-D_diff-id
Genes (1703): A2M AANAT ABCA8 ABCB11 ABCC12 ABCC9 ABCD2 ABCG5 ABI3BP ABLIM3 ACACB ACAT2 ACMSD ACOX2 ACR ACSL5 ACTA2 ACTC1 ACTG2 ACTL7A ACTN1 ACTN3 ACVRL1 ADAM12 ADAM19 ADAM33 ADAMTS1 ADAMTS16 ADAMTS2 ADAMTS4 ADAMTS5 ADAMTS8 ADAMTS9 ADAMTSL5 ADARB1 ADARB2 ADCY4 ADCY5 ADCY8 ADCYAP1 ADH1B ADORA2B ADRA1B ADRA2A ADRA2B ADRB3 AEBP1 AFM AFP AGRP AGT AGTR1 AIF1 AKAP12 AKAP13 AKAP6 ALDH1A3 ALDH1B1 ALDH1L2 ALDH2 ALOX5 ALOX5AP ALPI AMELX AMIGO2 AMOT ANGPTL1 ANGPTL2 ANK2 ANKRD35 ANLN ANPEP ANTXR1 ANTXR2 AOC3 AOX1 APBB1IP APCDD1 APOD APOF APOL5 APOLD1 AQP1 AQP10 ARHGAP1 ARHGAP11A ARHGAP20 ARHGAP24 ARHGDIG ARHGEF15 ARHGEF17 ARHGEF6 ARID5A ARID5B ARL5C ARMCX1 ARSF ASB10 ASB11 ASB15 ASB5 ASF1B ASIP ASPM ASPN ATAD2 ATF3 ATP1A2 ATP8B2 AURKA AURKB AVP AXIN2 AXL BARX2 BCAS1 BCHE BCL11B BCL6B BEST4 BGN BHMT2 BICC1 BIN1 BIRC5 BLM BMP10 BMP4 BNC1 BNC2 BOC BOK BOLL BRCA1 BRI3BP BSN BTG2 BTN1A1 BUB1 BUB1B C11orf42 C1QA C1QB C1QC C1QTNF1 C1QTNF3 C1QTNF7 C1R C1S C1orf162 C1orf54 C20orf144 C22orf23 C22orf31 C3 C3orf62 C5AR1 C7 C8G C9 C9orf57 CA5A CA9 CAB39L CACNA1C CACNA1F CACNA1H CACNB2 CACNG2 CALD1 CALR3 CAMK2N1 CAPN5 CAPS CASP12 CASQ2 CAV1 CBX2 CBX7 CCDC116 CCDC3 CCDC34 CCDC42 CCDC54 CCDC69 CCDC70 CCDC8 CCDC80 CCDC83 CCDC87 CCL11 CCL13 CCL18 CCL19 CCL2 CCL21 CCNA2 CCNB1 CCNB2 CCND2 CCNE2 CCNF CCR7 CD14 CD163 CD19 CD200 CD209 CD248 CD34 CD37 CD48 CD53 CD74 CD79A CD79B CD93 CDC14C CDC20 CDC25A CDC25C CDC42EP5 CDC6 CDC7 CDCA2 CDCA3 CDCA4 CDCA5 CDCA7 CDCA8 CDCP1 CDH11 CDH19 CDH20 CDH3 CDH5 CDK5R1 CDKAL1 CDKN2A CDKN3 CDO1 CDT1 CDX4 CDY1 CEACAM8 CELSR2 CENPA CENPE CENPF CENPH CENPI CENPK CENPL CENPM CENPN CENPQ CEP55 CEP72 CETP CFD CFH CFI CGNL1 CH25H CHAC2 CHAF1A CHAF1B CHAT CHEK1 CHI3L1 CHIA CHN1 CHRD CHRDL1 CHRDL2 CHRM1 CHRM2 CHRM3 CHRNB4 CHRNE CILP CIROZ CKAP2 CKAP2L CKB CKS1B CKS2 CLDN11 CLDN16 CLDN5 CLEC11A CLEC12B CLEC14A CLEC3A CLIP3 CLU CMA1 CMYA5 CNFN CNGA3 CNN1 CNTN1 CNTN3 CNTNAP1 COL10A1 COL11A1 COL12A1 COL14A1 COL15A1 COL16A1 COL17A1 COL18A1 COL19A1 COL1A1 COL1A2 COL21A1 COL3A1 COL4A1 COL4A2 COL4A5 COL4A6 COL5A1 COL5A2 COL5A3 COL6A1 COL6A2 COL6A3 COL8A1 COL8A2 COLEC12 COMP COPZ2 COQ3 COX7A1 COXFA4L3 CPA3 CPNE6 CPXM1 CPXM2 CRB2 CREB3L1 CRHBP CRIP2 CRISPLD2 CRX CRYAA CRYAB CRYBA1 CRYBA4 CRYBB1 CRYGA CRYGB CRYGN CRYM CSDC2 CSF1R CSH1 CSRP1 CSRP3 CST2 CST8 CST9 CST9L CSTA CSTF2 CSTL1 CTHRC1 CTSF CTSG CTSH CTSK CTSO CTSW CTXN3 CX3CL1 CXCL12 CXCL14 CXCL2 CXCR4 CYBB CYBRD1 CYFIP2 CYGB CYP1B1 CYP27A1 CYP2F1 CYP3A5 CYP4B1 CYP4F12 CYP7A1 CYS1 CYYR1 DAAM2 DAB2 DACT1 DACT3 DAPK3 DARS2 DCHS1 DCN DCST1 DDAH1 DDI1 DDIT4L DDR2 DDX4 DEFA4 DEFB108B DEFB114 DEFB121 DEFB123 DEFB127 DEPDC1 DEPDC1B DES DHCR7 DHRS2 DIAPH3 DIO2 DIRAS3 DIXDC1 DKK3 DKKL1 DLC1 DLEU7 DLX5 DMD DMRTA1 DMRTB1 DNAJB5 DNAJC15 DNAJC5G DNAJC9 DOCK11 DOCK2 DPT DPYSL2 DPYSL3 DRD3 DRD4 DSC2 DSC3 DSG1 DSG3 DSN1 DSP DSTN DTL DTNA DUSP1 DUSP21 DYDC1 DYNC1I1 DYSF E2F1 E2F2 E2F3 E2F7 EBF1 EBP ECM2 ECT2 EDIL3 EDNRA EDNRB EFEMP1 EFEMP2 EFHD1 EGFL6 EGR1 EGR2 EHD2 EIF5A ELN ELSPBP1 EMCN EME1 EMILIN1 EML1 EMP3 EN1 ENO1 ENPP2 ENTPD1 ENTPD3 EPAS1 EPB41L2 EPB41L3 EPB42 EPDR1 EPHA3 EPS8 EPYC ESAM ESPL1 ETS1 ETV4 EVC EVI2A EVI2B EXO1 EXOSC2 EZH2 F10 F12 F13A1 F13B F2 F2RL3 F5 FABP4 FAM107A FAM111B FAM20C FAM24A FAM47A FAM47B FAM9A FANCD2 FANCE FANCG FAP FAT2 FBLN1 FBLN2 FBLN5 FBN1 FBN2 FBP1 FBXL22 FBXL7 FBXO32 FBXO5 FCER1A FCER1G FCGR2A FCGR2B FCN1 FEN1 FGD5 FGF10 FGF2 FGF7 FGF8 FGFBP1 FGL2 FHL1 FHL2 FIGLA FIGNL1 FILIP1 FILIP1L FLI1 FLNA FLNC FMO1 FMOD FN1 FN3K FNBP1 FNDC1 FNDC7 FOLR2 FOS FOSB FOXB1 FOXD1 FOXF1 FOXM1 FPR1 FRY FRZB FSHR FSTL1 FSTL3 FXYD4 FXYD6 FYCO1 FYN FZD4 FZD7 G0S2 G6PC2 GAB4 GABARAPL1 GABRA1 GABRA6 GABRR3 GADD45B GADL1 GAL GAL3ST3 GALNT14 GALNTL5 GALR1 GALR3 GARIN3 GAS1 GAS2L2 GAS6 GAS7 GATA3 GATA5 GATA6 GATM GBP6 GCM2 GDF15 GDPD3 GEM GFPT2 GGH GGT6 GIMAP1 GIMAP4 GIMAP7 GIMAP8 GINS2 GINS3 GJA4 GJA5 GJB5 GLI2 GLIPR1 GLIS2 GLP2R GLRA1 GLT8D2 GNA14 GNAL GNAT2 GNG11 GNG2 GNG7 GP9 GPC6 GPD1L GPHB5 GPNMB GPR160 GPR31 GPR45 GPR61 GPRASP1 GPX3 GREM1 GRID2 GRIK4 GRIN2B GRK1 GRK5 GRK7 GSC GSN GSTM5 GTSE1 GUCA2B GUCY2C GULP1 GYPC GYPE GYS2 GZMK HAND1 HAND2 HAPLN4 HCLS1 HCRT HCRTR2 HCST HDC HEG1 HEPH HEYL HGF HHATL HIC1 HLA-DMA HLA-DMB HLA-DPA1 HLA-DPB1 HLA-DQA1 HLA-DRA HLF HMCN1 HMGB2 HMGB3 HMGCS2 HMMR HNMT HORMAD2 HOXA13 HPD HPSE HPSE2 HRC HRH4 HS3ST2 HSD11B1 HSD17B6 HSPA12B HSPA2 HSPB2 HSPB6 HSPB7 HSPB8 HSPG2 HTN1 HTN3 HTR1A HTR3C HTRA1 HTRA3 IAPP ICAM4 ID4 IDI2 IFITM2 IFNA16 IFNA2 IFNA21 IFNA4 IFNA7 IFNA8 IFNW1 IGF1 IGF2BP2 IGFBP4 IGFBP5 IGFBP7 IGSF9 IL10RA IL17F IL1R1 IL20RB IL23R IL25 IL27 IL3 IL33 IL6 IL7R IL9 INMT INPP4B INPP5A INPP5D INSL5 INSL6 INTS7 IQCF2 IQCF3 IQGAP2 IQGAP3 IRF8 IRGC IRX3 ISLR ISX ITGA1 ITGA11 ITGA5 ITGA7 ITGA8 ITGA9 ITGAM ITGB2 ITGBL1 ITIH5 ITM2A ITPKB ITPR1 IZUMO1 JAM2 JAM3 JAZF1 JPH2 KCNA6 KCNA7 KCND3 KCNE4 KCNG2 KCNH1 KCNH4 KCNJ8 KCNK16 KCNK3 KCNK4 KCNK6 KCNMA1 KCNMB1 KCNV2 KCTD12 KIAA0408 KIAA0513 KIAA1614 KIAA1755 KIF11 KIF14 KIF15 KIF18A KIF20A KIF23 KIF26B KIF2B KIF2C KIF4A KIFC1 KIT KLF2 KLF9 KLHDC7A KLHL1 KLHL11 KLHL5 KLK10 KLK11 KLK5 KLK6 KLK7 KLK8 KNTC1 KPNA2 KRT1 KRT14 KRT16 KRT23 KRT27 KRT33A KRT35 KRT36 KRT5 KRT6B KRT7 KRT71 KRT73 KRT84 KRTAP1-5 KRTAP17-1 KRTAP3-1 KRTAP3-3 KRTAP4-12 KRTAP4-4 KRTAP4-7 KRTAP9-4 KRTAP9-8 LAMA2 LAMA4 LAMB2 LAMC2 LAMC3 LAPTM5 LATS2 LAYN LBX1 LCN1 LCP2 LCTL LDB2 LDHAL6B LDOC1 LECT2 LGALS1 LGI1 LGI4 LHX2 LHX5 LIF LIG1 LIM2 LIMS2 LIN9 LIX1L LMAN1L LMCD1 LMNB1 LMNB2 LMO3 LMOD1 LMX1A LOXL1 LPP LRCH2 LRFN4 LRIG1 LRP1 LRP8 LRRC15 LRRC17 LRRC19 LRRC32 LRRK2 LTB LTBP3 LTF LUM LUZP4 LXN LY86 LY96 LYG2 LYPD4 LYZ MAD2L1 MAFB MAGEA1 MAGEA12 MAGEA4 MAGEA6 MAGEB3 MAGEB6 MAGEH1 MAL MAMDC2 MAN1A1 MAN1C1 MAOB MAP1A MAP1B MAP2 MAP3K8 MAPRE2 MAT1A MATN2 MBL2 MC3R MC5R MCAM MCM10 MCM2 MCM4 MCM5 MCM7 MCOLN3 MEF2C MEIS1 MEIS2 MEIS3 MELK MEOX2 MFAP4 MFAP5 MFGE8 MGP MICAL1 MITF MIX23 MKI67 MKX MLANA MLC1 MLNR MMD MMP11 MMP19 MMP2 MMP20 MMP26 MMP27 MMP3 MMP7 MMRN1 MMRN2 MND1 MNDA MOGAT3 MOS MOXD1 MPDZ MPP1 MRAS MRC2 MRGPRF MRGPRX2 MS4A1 MS4A6A MS4A7 MSC MSH2 MSH4 MSRB3 MSX1 MSX2 MT1M MTNR1A MTNR1B MUC20 MUC7 MXRA5 MXRA7 MYADM MYBL2 MYCT1 MYH1 MYH11 MYH13 MYH6 MYH7 MYL2 MYL9 MYLK MYLK2 MYOCD MYOM1 NANOS2 NAP1L3 NAP1L5 NBEA NBL1 NCALD NCAM1 NCAPD2 NCAPG NCAPH NCF4 NCKAP1L NCR3 NDC80 NDN NDRG2 NEGR1 NEIL3 NEK2 NES NETO2 NEUROG1 NEXN NFATC4 NFIX NGFR NID1 NID2 NKD2 NKX1-1 NKX6-2 NLRP13 NLRP6 NMBR NMU NMUR1 NNAT NNMT NOTCH4 NOX3 NOX4 NPAS4 NPDC1 NPFF NPPC NPR2 NPTXR NPY2R NR3C2 NR4A1 NR4A2 NR4A3 NRP2 NTSR2 NUF2 NUP155 NUP62CL NUPR1 NUSAP1 NXPH3 NXPH4 OAT OBP2A OGN OIP5 OLFML1 OLFML2B OLFML3 OLR1 OMD OMP ONECUT1 OPN4 OPRD1 OR10A4 OR10C1 OR10H2 OR10J1 OR11A1 OR12D3 OR2A4 OR2B3 OR2C1 OR2C3 OR2F2 OR2J3 OR2K2 OR2L13 OR2S2 OR2W1 OR3A2 OR51M1 OR52A1 OR5I1 OR5K1 OR6A2 OR6B1 OR7A17 OR7C2 OR8D1 OSBPL10 OSR1 OTOF OXT P2RX1 P2RY14 P2RY4 P4HA3 PADI3 PAICS PALLD PALM PAPOLB PAPPA PAPSS2 PAQR4 PAQR9 PARVA PARVG PBK PBXIP1 PCDH15 PCDH18 PCDH7 PCDHA2 PCDHB1 PCDHGB6 PCDHGC4 PCDHGC5 PCOLCE PCP4 PCSK5 PCSK9 PDCL2 PDE1A PDE2A PDE4B PDE4D PDE6C PDE6H PDE7B PDE9A PDGFC PDGFD PDGFRA PDGFRB PDGFRL PDK4 PDLIM3 PDLIM7 PDPN PDZD4 PDZRN3 PDZRN4 PECAM1 PEG3 PELI2 PERP PFKFB4 PGAM2 PGBDF PGM5 PHOSPHO1 PHOX2B PHYHIP PI15 PI16 PI3 PID1 PITX2 PITX3 PKD1L1 PKIG PKMYT1 PKP1 PLA1A PLA2G2A PLA2G5 PLAC9 PLAT PLEK PLEK2 PLEKHA4 PLEKHO1 PLK1 PLK4 PLN PLSCR2 PLSCR4 PLVAP PLXDC2 PMAIP1 PMP22 PNPLA5 PODN POLD1 POLD2 POLE2 POLQ POPDC2 POPDC3 POSTN POU3F4 PPAT PPEF2 PPP1R12B PPP1R14A PPP1R14C PPP1R16B PPP1R3A PPP1R3C PPP2R2C PPP3R2 PRAME PRC1 PRDM6 PRDM8 PRELP PRG3 PRICKLE1 PRICKLE2 PRIM1 PRKD1 PRKG1 PRM3 PROK1 PROM1 PROS1 PROZ PRR11 PRR16 PRRX1 PRRX2 PRSS23 PRUNE2 PSAT1 PSCA PSPH PSRC1 PTCH2 PTCHD1 PTGDS PTGER2 PTGER3 PTGFR PTGIS PTGS1 PTGS2 PTH PTN PTP4A3 PTPRCAP PTPRM PTTG1 PURB PXT1 PYGM R3HDML RAB20 RAB23 RAB31 RAB38 RAB3IL1 RAC3 RACGAP1 RAD51 RAD51AP1 RAD54L RAG2 RAI2 RAMP1 RAMP3 RANBP1 RANBP3L RARRES1 RARRES2 RASA3 RASD1 RASGRP2 RASL12 RASSF2 RASSF4 RBMS3 RBP1 RBPJL RBPMS RBPMS2 RCN3 RCSD1 RCVRN RECK RECQL4 REEP1 REM1 RERG RETN RETNLB RFC3 RFC4 RFPL1 RFTN2 RFWD3 RGL1 RGS1 RGS11 RGS16 RGS2 RGS20 RGS4 RGS5 RHCG RHOB RHOJ RHOU RLBP1 RNASE1 RNASE11 RNASE4 RNASE6 RNASEH2A RNF133 RNF148 RNF150 ROR2 RP1L1 RPP40 RPS6KA2 RRAD RRAS RRM1 RRM2 RSPO1 RSPO3 RTN4RL2 RUNX1T1 RUSC2 RXFP2 RXFP3 S100A4 S100P SAAL1 SACK1B SACK1H SAMD4A SAMSN1 SBSN SCARA3 SCARA5 SCARF2 SCD SCEL SCGB1D1 SCN1A SCRG1 SCT SCUBE2 SDC2 SDS SELE SELENBP1 SELL SELP SEMA3A SEMA3B SEMA3C SEMA3E SEMA3G SEMA5A SERPINA2 SERPINA3 SERPINB13 SERPINB3 SERPINB4 SERPINE1 SERPINE2 SERPINF1 SERPING1 SFRP1 SFRP2 SFRP4 SGCA SGCD SGCE SGIP1 SH3BGRL SH3D19 SH3PXD2B SH3RF2 SHANK1 SHCBP1 SHOX SIX2 SIX6 SKP2 SLA SLC13A1 SLC14A1 SLC16A1 SLC17A3 SLC17A6 SLC22A6 SLC22A9 SLC24A3 SLC25A23 SLC25A31 SLC2A1 SLC2A10 SLC2A3 SLC2A4 SLC2A5 SLC32A1 SLC3A2 SLC40A1 SLC44A4 SLC45A1 SLC5A4 SLC6A7 SLC7A1 SLC7A11 SLC7A13 SLC7A5 SLC9A9 SLCO1B3 SLCO2A1 SLCO2B1 SLIT2 SLIT3 SLMAP SMARCD3 SMC2 SMC4 SMCP SMOC2 SMTN SMTNL2 SNCG SNED1 SOCS2 SOCS3 SOD3 SOHLH2 SORBS1 SORBS2 SORCS2 SOX10 SOX15 SOX17 SOX2 SP7 SPACA3 SPAG5 SPARC SPARCL1 SPATA19 SPC25 SPDYA SPG7 SPI1 SPIN2A SPINK1 SPINK5 SPMAP2 SPO11 SPOCK1 SPON1 SPP2 SPRR1B SPRR2G SPRY1 SPSB1 SPTA1 SPZ1 SRGN SRMS SRPX SRPX2 SRY SSPN ST6GAL1 ST6GALNAC5 STAB1 STARD13 STARD8 STEAP2 STEAP4 STH STIL STMN1 STOM STON1 STS SULF1 SULF2 SULT2B1 SUSD2 SUV39H1 SVIL SYDE1 SYNPO2 SYT11 SYT8 SYTL2 TAAR1 TAAR2 TAAR5 TAAR8 TAAR9 TACC1 TACC3 TACR2 TACR3 TAGLN TAS1R2 TAS2R13 TAS2R3 TAS2R4 TAS2R40 TAS2R41 TAS2R7 TAS2R8 TBR1 TBX2 TBX22 TBX4 TCEAL1 TCEAL2 TCEAL3 TCEAL7 TCF19 TCF21 TCF4 TECTB TEK TEKT1 TEX12 TFAP2A TFCP2L1 TFDP3 TGFB1I1 TGFB3 TGFBR2 TGFBR3 TGM1 TGM2 THBS1 THBS2 THBS4 THY1 TIE1 TIMD4 TIMELESS TIMP1 TIMP2 TIMP3 TIPE3 TIPIN TK1 TKTL2 TLE2 TMC1 TMC2 TMCO2 TMEM100 TMEM119 TMEM130 TMEM158 TMEM176A TMEM26 TMEM47 TMOD1 TMPRSS2 TMT1A TNC TNFAIP2 TNFAIP3 TNFAIP6 TNFRSF13C TNFRSF19 TNFRSF1B TNFSF4 TNNI2 TNNT1 TNP2 TNS1 TOP2A TP53INP2 TPH2 TPM1 TPM2 TPO TPSB2 TPST1 TPX2 TRAF5 TREH TREML1 TREML2 TRHR TRIB3 TRIM22 TRIM50 TRIM54 TRIP13 TROAP TRPM1 TRPM5 TSC22D1 TSC22D3 TSHZ3 TSPAN1 TSPAN18 TSPAN2 TSPAN4 TSSK2 TTK TTLL2 TUBA1C TULP2 TWIST1 TWIST2 TXN TXNIP TYMS TYROBP UBE2C UBE2T UBQLN3 UCP1 UGT1A1 UGT8 UHRF1 UMOD UPK1A UPK1B UPK2 UPK3A UROC1 USP26 USP29 UTS2R VAMP5 VASN VCAM1 VCAN VCL VENTX VGLL1 VGLL3 VIM VN1R2 VN1R5 VPREB3 VRK1 VSIG2 VSIG4 VSTM1 VWC2 VWF WAS WDHD1 WDR64 WDR72 WDR76 WDR86 WFDC1 WFDC11 WIPF1 WNT1 WNT2 WNT8A WWC2 XPNPEP2 ZBTB16 ZBTB32 ZBTB47 ZC3H11D ZEB1 ZEB2 ZFP36 ZFPM2 ZIC2 ZIM3 ZMAT3 ZNF157 ZNF25 ZNF423 ZNF429 ZNF469 ZNF486 ZNF491 ZNF521 ZNF549 ZNF804B ZP4 ZSCAN10 ZSCAN18 ZSWIM2 ZSWIM4 ZWINT

Column: Table4.xlsx-F-E_diff-id
Genes (1061): A2M ABI3BP ABL1 ACAT1 ACOX2 ACOXL ACSL5 ACTA2 ACTC1 ACTG2 ACTN1 ADAM19 ADAM33 ADAMTS1 ADAMTS2 ADAMTS4 ADAMTS5 ADAMTS8 ADAMTS9 ADARB1 ADCY5 ADCY9 ADH1B AEBP1 AFAP1 AFF3 AGR2 AGTR1 AIF1 AKAP12 AKAP13 AKAP6 AKR1C3 ALDH1A1 ALDH1A3 ALDH1B1 ALDH1L2 ALDH2 ALDH3B2 ALOX5AP AMOTL1 ANGPT1 ANGPTL1 ANGPTL2 ANK2 ANKRD29 ANPEP ANTXR1 ANTXR2 ANXA5 AOC3 AOX1 AP1M2 AP1S2 APCDD1L APOD APOLD1 AQP1 ARHGAP24 ARHGAP9 ARHGEF10 ARHGEF17 ARL4C ARMCX1 ARSJ ASB5 ASPN ATF3 ATP10B ATP1A2 ATP2B4 ATP8B1 ATP8B2 ATXN1 AXIN2 AXL B3GNT3 BAG2 BCAS1 BCAT1 BCAT2 BCHE BDKRB1 BGN BHMT BHMT2 BIN1 BMP1 BMP3 BNC2 BNIPL BOC BTBD16 C14orf132 C19orf33 C1QA C1QB C1QC C1QTNF1 C1R C1S C1orf116 C1orf162 C1orf54 C22orf23 C3 C5AR1 C7 CACNA1C CACNA1H CADM3 CALD1 CALU CAP2 CAPNS2 CAPS CARD11 CASQ2 CAV1 CAV2 CBLC CCDC3 CCDC69 CCDC8 CCDC80 CCL11 CCL13 CCL18 CCL19 CCL2 CCL21 CCL8 CCND2 CD109 CD14 CD163 CD200 CD209 CD24 CD248 CD37 CD48 CD53 CD79A CD93 CD99L2 CDC42EP3 CDCA7L CDH1 CDH11 CDH2 CDKN1C CEACAM1 CEBPA CERK CETP CFB CFD CFI CFL2 CGN CGNL1 CH25H CHI3L1 CHN1 CHRDL1 CHRDL2 CHRM2 CHRM3 CHST3 CILP CKB CLDN11 CLDN23 CLDN4 CLDN5 CLDN7 CLIC3 CLIC4 CLIP3 CLIP4 CLMB CNGA1 CNKSR1 CNN1 CNTN1 CNTNAP1 COL10A1 COL11A1 COL12A1 COL14A1 COL15A1 COL16A1 COL18A1 COL19A1 COL1A1 COL1A2 COL21A1 COL3A1 COL4A1 COL4A2 COL4A6 COL5A1 COL5A2 COL5A3 COL6A1 COL6A2 COL6A3 COL8A1 COL8A2 COLEC12 COMP COPZ2 CORO1C COX7A1 CPA3 CPE CPVL CPXM1 CPXM2 CRB3 CREB3L1 CRH CRISPLD2 CRYAB CRYBB1 CSDC2 CSF1R CSF3 CSPG4 CSRP1 CST7 CTHRC1 CTNNAL1 CTSE CTSG CTSK CX3CL1 CXADR CXCL1 CXCL12 CXCL2 CXCL5 CXCR4 CYBB CYBRD1 CYP1B1 CYP2J2 CYP4B1 CYP4F12 CYP4F8 DAAM2 DACT1 DACT3 DAPK3 DBN1 DCBLD2 DCHS1 DCN DDIT4L DDR2 DEGS1 DENND2A DENND2D DES DGAT2 DHRS2 DIO2 DIP2C DIRAS3 DIXDC1 DKK3 DMD DNAJB4 DNAJB5 DNAJC12 DNM1 DOCK10 DOCK11 DOCK2 DPP4 DPT DPYD DPYSL2 DPYSL3 DSE DTNA DUSP1 DYSF DZIP1 EBF1 ECM2 EDIL3 EDNRA EDNRB EFEMP1 EFEMP2 EGR1 EGR2 EHD2 EHF EIF5A2 ELF3 ELF5 ELMO3 EMILIN1 EML1 EMP1 EMP3 ENAH ENTPD1 EPB41L2 EPB41L3 EPDR1 EPHA1 EPHA3 EPN3 ERBB2 ERBB3 EVC EVI2A EVI2B EVPL F13A1 F2RL3 F3 FA2H FABP6 FADS3 FAM107A FAM20A FAM20C FAM3B FAM3D FAM43A FAP FAS FBLN2 FBLN5 FBN1 FBP1 FBXL7 FBXO32 FCER1G FCGR2A FCRLB FEZ1 FGF10 FGF2 FGF7 FGFR3 FGL2 FHL1 FHL3 FHOD3 FILIP1 FILIP1L FKBP10 FKBP5 FLI1 FLNA FLNC FMO1 FMOD FN1 FNBP1 FNDC1 FOLR2 FOS FOSB FOXA1 FOXF1 FOXQ1 FPR1 FSTL1 FSTL3 FUT3 FXYD3 FXYD6 FYN FZD7 G0S2 GABBR2 GADD45B GAP43 GAS1 GAS6 GAS7 GATA3 GATA5 GATA6 GDPD3 GEM GFPT2 GFRA3 GGT6 GHR GIMAP4 GIMAP8 GJB6 GLI2 GLIPR1 GLP2R GLT8D2 GNAO1 GNAZ GNB4 GNG11 GNG2 GOLT1A GPC4 GPC6 GPM6B GPR15LG GPR160 GPR34 GPR68 GPRC5C GPX2 GPX3 GRB7 GREM1 GRHL1 GRHL2 GRHL3 GRK5 GSN GSTO2 GULP1 GYPC HAND1 HAND2 HAS3 HCK HCST HDC HEG1 HEPH HEYL HGF HIC1 HLA-DQA1 HLA-DRA HLF HMCN1 HMGCS2 HOXB7 HPD HPSE2 HRC HS3ST3A1 HSD11B1 HSD17B2 HSD17B6 HSPA12B HSPA2 HSPB2 HSPB3 HSPB6 HSPB7 HSPB8 HSPG2 HTRA1 HTRA3 ICAM1 ID1 IER3 IFITM2 IFITM3 IGF1 IGFBP3 IGFBP5 IGFBP6 IGFBP7 IGSF9 IL10RA IL11 IL13RA2 IL1R1 IL33 IL6 IL7R ILDR1 ILK IMPA2 INA INMT IQGAP2 IRAK3 IRF8 ISLR ITGA1 ITGA11 ITGA5 ITGA7 ITGAM ITGB2 ITIH5 ITM2A ITPKB ITPR1 JAM2 JAM3 JAZF1 JPH2 KATNAL1 KCNE4 KCNG1 KCNH2 KCNJ8 KCNMA1 KCNMB1 KCTD12 KCTD15 KIAA1614 KITLG KLF12 KLF2 KLF5 KLF9 KLHL13 KLHL5 KRT18 KRT19 KRT20 KRT7 KRT8 KRT80 KRTCAP3 L1CAM LAD1 LAMA2 LAMA3 LAMA4 LAMB2 LATS2 LAYN LCP2 LDB2 LDLR LGALS1 LGI2 LIF LIFR LIMS2 LIX1L LMCD1 LMO3 LMOD1 LOX LPP LRCH2 LRG1 LRIG1 LRP1 LRRC15 LRRC17 LRRC32 LSR LUM LY86 LY96 LYPD3 LYPD6 MACF1 MAF MAFB MAL2 MAMDC2 MANEAL MAOA MAOB MAP1A MAP1B MAPRE2 MARVELD3 MATN2 MCAM ME1 MEF2C MEIS1 MEIS2 MEOX2 MFAP4 MFAP5 MFGE8 MGLL MGP MITF MKX MMD MMP12 MMP2 MMP3 MMP7 MMP9 MMRN1 MN1 MNDA MOXD1 MPDZ MPP1 MRAS MRC2 MRGPRF MS4A4A MS4A6A MS4A7 MSC MSN MSRB3 MSX1 MSX2 MT1E MT1M MT1X MT2A MUC20 MXRA7 MYADM MYH11 MYH14 MYL9 MYLK MYOCD MYOM1 NAP1L3 NAV3 NBEA NCALD NCAM1 NCKAP1L NDN NEGR1 NEK6 NES NEXN NFATC4 NFIA NFIC NFIL3 NFIX NGFR NHSL3 NID1 NID2 NMT2 NNMT NPAS4 NR4A1 NR4A2 NR4A3 NRP1 NRP2 NT5DC3 NT5E NTRK2 NUAK1 NUPR1 NXPH3 OAT OGN OLFM1 OLFML1 OLFML2A OLFML2B OLFML3 OMD OSBPL10 OSMR OSR2 OVOL1 OVOL2 OXCT1 P2RX1 PALLD PALM PAM PAPPA PAPSS2 PARVA PBX3 PCDH18 PCDH7 PCOLCE PCOLCE2 PCP4 PCSK5 PDE1A PDE2A PDE4B PDE4D PDGFC PDGFRA PDGFRB PDGFRL PDK4 PDLIM3 PDLIM4 PDLIM7 PDPN PDZD4 PDZRN3 PDZRN4 PECAM1 PELI2 PGM1 PGM2L1 PGM5 PHLDA1 PHLDB1 PHLDB2 PI15 PI16 PID1 PIK3AP1 PIK3CD PITX2 PKIG PLA2G2A PLA2G2F PLA2G4C PLA2G5 PLAC9 PLAGL1 PLCD4 PLEK PLEKHA4 PLEKHG2 PLEKHG6 PLEKHO1 PLN PLOD2 PLS1 PLSCR4 PMP22 PNMA1 PNMT PODN POF1B POPDC1 POPDC2 POSTN PPARG PPFIBP2 PPP1R12B PPP1R14A PRDM6 PRDM8 PRELP PRICKLE1 PRICKLE2 PRKD1 PRNP PROM2 PROS1 PRR15 PRR16 PRRX1 PRRX2 PRSS23 PRTFDC1 PRUNE2 PSCA PTCH2 PTGDS PTGFR PTGIS PTGS1 PTGS2 PTHLH PTK6 PTPRR PTX3 PURB PYGB PYGM RAB11FIP4 RAB15 RAB23 RAB25 RAB31 RAB32 RAB3IL1 RAB9B RAI2 RAMP1 RAPGEFL1 RARRES2 RASA3 RASD1 RASEF RASL12 RASSF4 RASSF7 RBM24 RBMS3 RBP1 RBP7 RBPMS2 RCN3 RCSD1 RECK REEP1 REEP2 REEP6 RERG RETN RFTN1 RGL1 RGS1 RGS2 RGS4 RGS5 RHBDL2 RHBG RHOB RHOJ RHOV RNASE6 RNF128 RNF150 ROR1 ROR2 RRAD RRAS RSPO1 RSPO3 RTN1 RTN4RL2 RUNX1T1 RUNX3 RUSC2 S100B S100P SACK1C SACK1D SACK1H SACS SAMD4A SAMSN1 SCARA3 SCARA5 SCARF2 SCG2 SCNN1A SCNN1B SCNN1G SCRG1 SDC1 SDC2 SEC23A SELE SEMA3A SEMA5A SEMA6A SERINC2 SERPINA3 SERPINE1 SERPINE2 SERPINF1 SERPING1 SETBP1 SFMBT2 SFRP1 SFRP2 SFRP4 SGCA SGCB SGCD SGCE SH2B3 SH2D4A SH3D19 SH3PXD2B SIRPA SLA SLC16A1 SLC16A2 SLC24A3 SLC25A10 SLC27A2 SLC2A3 SLC2A4 SLC30A2 SLC39A14 SLC43A1 SLC43A3 SLC44A3 SLC45A1 SLC9A2 SLC9A9 SLCO2B1 SLFN11 SLIT2 SLIT3 SLITRK6 SLMAP SMOC2 SMTN SNAI2 SNAP25 SNCG SOCS3 SOD2 SOD3 SORBS1 SORBS2 SORCS2 SORL1 SPAG4 SPARC SPARCL1 SPHK1 SPI1 SPINK1 SPINT1 SPIRE1 SPOCK1 SPON1 SPRY1 SRGN SRPX SSH3 SSPN ST14 ST6GAL1 ST6GALNAC5 ST8SIA1 STAB1 STAP2 STARD13 STARD8 STC1 STMN3 STOM STON1 STX2 SULF1 SULF2 SVIL SYDE1 SYNPO2 SYT11 SYT8 SYTL1 TAC3 TACR2 TAGLN TBX1 TBX3 TCEAL2 TCEAL3 TCEAL7 TCF21 TCF4 TCF7L1 TFPI2 TGFB1I1 TGFB3 TGFBI TGFBR2 TGM2 THBS1 THBS2 THBS4 THRA THY1 TIMD4 TIMP1 TIMP2 TIPE3 TJP3 TLCD1 TLN1 TM7SF2 TMC4 TMCC3 TMEM100 TMEM119 TMEM130 TMEM158 TMEM176A TMEM40 TMEM45A TMEM45B TMEM54 TMEM97 TMOD1 TMPRSS2 TMPRSS4 TMTC1 TNC TNFAIP3 TNFAIP6 TNFRSF13C TNFRSF19 TNFRSF1B TNFRSF21 TNFSF13B TNFSF4 TNNC1 TNS1 TOX TP53INP2 TPD52L1 TPM1 TPM2 TPSB2 TPST1 TRAM2 TRIM29 TRIM47 TRPC1 TRPS1 TSC22D1 TSC22D3 TSHZ3 TSPAN18 TSPAN2 TSPAN4 TUBA1A TUBB2B TUBB6 TWIST1 TWIST2 TXNRD1 TYROBP UBE2E2 UCHL1 UPK1A UPK1B UPK2 UPK3A VASN VAV3 VCAN VCL VENTX VGLL1 VIM VMO1 VSIG2 VSIG4 WAS WDR72 WFDC1 WIPF1 WWC2 ZBTB16 ZBTB32 ZEB1 ZEB2 ZFP36 ZFPM2 ZNF25 ZNF469 ZNF521 ZNF532 ZNF750 ZYX
